Paper: PMC4177593
Source: Rummagene, which extracts columns of genes from supplementary tables. Genes are given as human symbols even where the study used another organism, and not in the table's order.

Column: 12885_2014_Article_4864.nxml--Gene
Caption: the Sequenom data showed that in total there were 42 high, 60 medium and **3**  Specific mutations and clinic-pathologic features samples where mutations were detected (n = 20)METSTK11PIK3CATP53NRF2BRAFG245SF354LY163C
Genes (5): BRAF, MET, PIK3CA, STK11, TP53

Column: 12885_2014_Article_4864.nxml--Gene_1
Genes (12): MET, NOTCH1, NRAS, NTRK1, NTRK2, NTRK3, PIK3CA, PTCH1, PTEN, PTPN11, PTPRD, TP53
